Paper: PMC10299888
Gene lists read by software from the paper's tables and supplementary files (Rummagene). Names were converted to human gene symbols, whatever the organism studied; row order is not kept.

Column: JIR2023-1535484.pdf-3-Abbreviation
Genes (11): CD14 FABP1 FABP2 IL18 LBP MBL2 MMP14 MMP9 PROK1 TIMP1 TNFRSF11B

Column: JIR2023-1535484.pdf-5-Unnamed_0
Genes (10): FABP1 FABP2 IL18 LBP MBL2 MMP14 MMP9 PROK1 TIMP1 TNFRSF11B
